Paper: PMC7417788 (part 6 of 7)
Source: Rummagene, which extracts columns of genes from supplementary tables. Genes are given as human symbols even where the study used another organism, and not in the table's order.

Column: 13238_2020_762_MOESM2_ESM.xls-Supplementary_Table_13B-Unnamed_1
Caption: Supplementary material 2 (XLS 3266 kb)
Genes (899): ARPC3, RNMT, ATP5MK, PRMT2, PPP1CB, UBQLN2, PCED1B, TIPARP, TGOLN2, CHCHD2, MT1E, PDIA3, NFKBIZ, TGFBR2, DUSP2, NICOL1, ATP5F1D, ZNF420, WNK1, SNRNP70, CXCR3, COX6A1, CCDC85B, SLC4A10, GZMB, HNRNPD, ZNF606, BEST1, ME1, ZBTB16, GUK1, COPB1, BACH2, PMAIP1, ZC3H12A, NEU1, PSMB10, CDKN2A, ZNF260, TCIRG1, SYPL1, EGR1, TM9SF2, AHNAK, OST4, COPS9, PPBP, YPEL5, RASSF5, MT1X, ARID1A, EIF4A3, RNF187, EEF1A1, PRRC2B, IFITM1, MORF4L1, RBM39, PALLD, FNTA, COX5A, CISD3, TRAPPC6B, PBXIP1, WAPL, REX1BD, SLAMF1, CLIC1, ITGA6, UPP1, KLRD1, TRAT1, ATF4, LIX1L, CDC42SE2, ZNF512, H2AC16, SRP14, HNRNPF, DBI, LY75, SRSF7, ATP6V1G1, ADH5, DEMA1, MRPL41, GIMAP5, COMMD6, PIK3C3, NOSIP, GADD45B, TERF2IP, DDX3X, ARL4D, ATP5F1E, PDGFRB, GPR65, ZNF578, HLA-DPB1, SDHC, CCNH, RNPEPL1, CD70, RPRD1A, HCST, RBM7, FCGR3A, AQP3, TUBB, NAP1L1, VCP, HEXIM1, PHYHIP, NBPF19, CITED4, PARP1, MYDGF, ZFAND5, PTPRC, IFI27L2, CUTA, CFL1, NSG1, SCML4, NUDT15, N4BP2L2, ITCH, IL7R, DYNLT1, TMA7, CELF2, SRSF3, PRKACB, OGT, RELB, RAN, ASH1L, SH3BGRL3, EIF4A1, NR4A3, MYLIP, NMT2, PRR7, UQCR10, NELL2, EBP, SORL1, LPXN, ACTL6A, TTC9, BLCAP, LSM7, TRIM56, EIF5, SLC2A3, IFNG, AIF1, GSTM1, LY6E, POMP, SERINC1, ADGRG1, ENY2, SRSF8, ZNHIT1, LILRB1, STRAP, SULT1B1, GADD45GIP1, LEMD3, ANXA4, UBE2F, NDUFB2, ATF3, NCOA3, TC2N, IKZF1, GRAMD1A, CITED2, CTSW, TYROBP, GZMH, LAPTM4A, SPRTN, JAML, PWP2, SLFN5, COX6B1, SARAF, PSME2, BBIP1, COX6C, MAML1, POLR2B, S100A8, KPNA2, NDUFB9, TMEM160, TNRC6C, H3-3B, FBLN5, TBCC, CEPT1, TIPE2, GATD3, TCF7, CXCR6, CAMLG, IER5, DIP2A, H4C3, MRPL50, SF3A1, CELF1, BHLHE40, HLA-DRB5, ABLIM1, PACS1, SOD1, ATP5F1A, NR4A2, H1-3, CYTH1, ERAP2, SPTAN1, ELOB, LBH, PCSK7, RBM6, SIMC1, YPEL2, SSR4, NUMA1, DNLZ, PPP1R2, YPEL3, ARHGAP30, SNRPD1, BRD4, PSMB9, TESPA1, LDLRAP1, SET, ROMO1, PSMB6, MXD1, TNF, TAF10, LAG3, SNRPD2, CD3D, ANAPC11, IRF1, DYNLRB1, BCAS2, CCDC59, FYN, SMDT1, COX17, B3GNT2, C12orf75, SDCBP, GTF3A, EVI2A, PCGF5, NONO, MT2A, ATP5IF1, UQCRH, KHDC4, DCK, RAC2, TUBB4B, TNFRSF18, RASSF1, CYCS, NR4A1, MRFAP1L1, CD99, AMN1, NIPAL3, EDEM3, NDUFS5, NSMCE3, FOXP1, BRK1, ZBTB10, SLA, HLA-DPA1, CCNI, WIPF1, ARL4A, LAMTOR3, RORC, ITFG2, COX7B, SLC7A6, API5, NKG7, CD164, IFI6, CCNDBP1, SATB1, BUB3, PLEKHJ1, HBP1, CD8A, COQ7, SUSD3, TUBA1A, EIF4E, PRR13, ZNF224, CD4, GABARAPL1, TVP23B, PIK3CD, CSDE1, SLC25A45, LTA, MAP3K7CL, CDC42SE1, PTTG1, SMARCC2, SNX9, CSKMT, SF3B1, UFC1, WDR74, CSRNP1, TSPO, RGP1, LIMD2, ISCA2, SLC3A2, H3C1, GIMAP6, CYBA, MRPL55, FAAP20, ULK3, SELL, NHLRC3, APBA2, PET100, EIF3E, GADD45A, TASOR, MICU3, KLF6, DCAF7, SELENOW, CHMP1B, RPRD2, MRPL33, HNRNPH2, DNAJB11, TTC14, LRRN3, PHACTR2, ZNF493, ERCC5, YME1L1, CDKN1A, MYOM2, IDS, FOSB, GLG1, STAT3, NBPF10, ZFP36L1, ISG15, EVI2B, DDX21, P2RY8, TRDMT1, ARL4C, GSDMD, PTMS, CAP1, TNFRSF4, SUMO2, DPH3, EIF3L, UBE2S, CARF, ARRDC3, LDHA, GORASP2, PCMTD2, DAXX, UBTF, MIDN, RHOB, CD69, ZNF652, NAP1L4, KLF10, GCH1, ERH, IL18RAP, EIF5A, NFKBIA, IFNGR1, C14orf119, PPIB, ASF1A, PSMB8, TMEM204, TLE4, PIAS1, COX7A2, RBM15B, FGFBP2, HERPUD1, SRP9, COPG1, CST7, IPCEF1, PRKCA, TMSB10, PDCD4, SEPTIN6, RBM4B, HLA-DQA2, G3BP1, MAP1LC3B, NXT1, STK10, SPON2, TNFAIP8, PPDPF, NUAK2, CD63, FGD3, BCL11B, TUBB1, CALM1, LNPEP, SAP18, STK38, IL12RB2, UCP2, TRIM73, PRKCH, SOCS3, TMEM168, MYC, SLFN12L, BLOC1S1, SRSF1, ZNF75A, PTGDS, LUC7L3, DNAJC15, ARPC1B, ZFAND6, DUSP11, CSTF2T, C11orf68, H2AC20, UQCRQ, JUNB, CLEC2B, ABT1, LRRFIP1, COPB2, CHMP7, H1-2, F13A1, SNRPB, SAT1, H2AX, GLOD4, CEP68, ABI3, SACM1L, STK17B, LSM3, SEMA4D, PCBP2, CCL3, NRCAM, HSP90AA1, IVNS1ABP, ENSA, RBIS, BATF, NDUFA6, TNFAIP3, KRTCAP2, PABPC1, SRRM1, ZNF12, NFX1, MICOS13, POLR2L, PTP4A1, CCNL1, SSNA1, ANKRD44, IL17RA, GIMAP2, SCAMP2, ASCL2, FKBP5, RGCC, GRAP2, EEF1G, SPOCK2, HNRNPK, EEIG1, PRDX3, GZMK, JUND, DKC1, ESYT1, CXXC5, PRKAR1A, SERF2, SIRAL2, APBB1IP, S100A4, LSM6, OLFM2, CAVIN2, NBPF26, ID1, TRMT13, NPIPB4, TXK, PCBP1, AKNA, PRRC2A, STK4, EIF4B, ZNF397, PLK2, HSPA1A, UQCR11, UTS2, SERTAD1, GADD45G, PLEK, GPR183, S100A11, PIGM, SNRNP40, TCEAL8, BAZ2A, PPP1R15B, AMD1, HSPA5, KRT10, FAM120B, UBE2L6, SDF2L1, CEBPB, IFITM2, MAPK1IP1L, KLRB1, C1orf21, LCP2, SYT5, WARS2, PHPT1, H2AC19, MARCHF7, MSN, ZFAND2A, DDB1, LETM2, DRC8, MTERF4, RGS18, NOP53, IL16, LAIR2, ETS1, ZNF141, TRAF3IP3, PRSS23, MTERF1, PHLDA1, LRRC59, PLAAT2, HNRNPA0, JUN, HOPX, SCAND1, H2BC18, PF4, ZNF207, EEF2, NDUFS7, CDK6, NCOA4, TRIR, CD27, BTG1, NDUFA1, PAQR8, GRPEL1, NIN, ARHGEF3, GSTK1, NCR3, YWHAQ, AREG, COX5B, DNTTIP2, IDI1, SETD2, CYB561D1, UNC50, SAMHD1, SON, ZFP36, SETD5, KLRG1, TBX21, PEX39, ZNF91, EPB41, H2AJ, CYTIP, DDX39A, LINS1, KMT2A, NAF1, PPP6C, GLA, MEAF6, DNAJA1, PPP1CA, FBXO6, CEBPD, DBF4, BAX, NFKBIB, IRF2, FKBP1A, KLRC1, ZNF217, UXS1, LEF1, CLEC2D, BUD31, NOG, STMN1, NENF, RBM8A, RGS2, MAT2B, SOCS1, NDUFA12, S1PR1, MXRA8, FUS, TMEM106B, APBB1, CAMK4, PURA, TMEM263, SRSF2, PDXDC1, ACTN1, TACC3, CCR7, MYH9, CD83, UBB, LSM14A, DENND2D, PATL2, FAM107B, CREBZF, HMGB1, NAA38, EAPP, MCM3, UBL5, ZEB2, ZFP36L2, AUP1, WHAMM, KIF9, CRIP1, NDUFA3, CARD16, HIGD2A, PRPF8, RHOH, MIEN1, PTK2B, TTC38, FCMR, TSPYL2, MTRFR, ZNF862, NDUFA2, NEDD8, FYB1, SDHD, THEM4, SF3B5, SLC25A5, EHD4, HNRNPC, XBP1, TUBB2A, B4GALT1, POM121C, ELMOD3, RBM4, RNF139, LYZ, PASK, HMGN3, PDE7A, CTNNB1, KLRF1, MAML2, STUB1, PIM1, NDUFA13, HAUS3, TSPYL4, PEX11B, RNF166, S100A6, TMEM258, RBL2, SMAP2, RAB5B, AKTIP, NDUFB11, RCSD1, IER2, PRAG1, DDX17, ABO, HBB, TBC1D10A, GNLY, LDHB, CDK11A, SF3B6, LEPROTL1, UBC, MAX, TGIF1, CLTB, ODC1, PDHB, TXN, VAMP2, ATP5PD, THAP11, JAK1, SNRK, BCL2, RGS1, ARPC5, POGZ, IFIT2, TXNIP, GIMAP1, PNISR, PF4V1, EPHX2, PABPN1, CD40LG, PSMB3, RBBP4, FUBP1, XCL1, CALR, NRGN, ZNF302, IFRD1, MPC2, DRAP1, C16orf54, TNFRSF1A, NDUFB4, NDUFB7, SLC1A7, CISH, FAM177A1, TTC3, SBDS, PIK3IP1, PDE3B, BTG3, TFAP4, GSTM4, CMTM3, DPYD, G3BP2, ERAP1, CD96, PSMB1, ATAD1, SLC12A6, ITK, SHFL, BTG2, LIAT1, GIMAP4, SEPTIN9, EIF1, BTLA, RNF145, ZBTB44, H2AC25, MZT2A, TAF15, SH3BGRL2, CUX1, DUSP1, THRAP3, ATP5PF, MAT2A, RAB5IF, DOCK8, PPP1R10, CES1, PPP1R3E, THOC3, ATM, CDK2AP2, CAPZA1, RESF1, RIPOR2, MRPL54, TAGAP, PNRC1, PPP1R15A, ZRANB2, LGALS1, RBM3, SEM1, H2AC11, GIMAP7, GAPDH, MIF, CRLF3, NOCT, ID2, TUBA1C, EIF2S3, SNRPC, CNN2, TMEM107, SPARC, TMC8, TES, IL32, PIK3R1, INPP4B, PSME1, NME3, ZNF683, NDUFA11, H3-3A, RIN3, HPGD, TMEM50A, ABI2, FOS, NDUFB10, CLK1, NBDY, BSG, ADAR, ZNF22, DIDO1, CDKN1B, COX8A, MEPCE, DNAAF2, SNX1, APIP, ZKSCAN1, ITGA4, CALM2, ATP5ME, EPS8, PLP2, H1-4, NUP43, TRA2B, MRPL52, FCRL6, DDIT3, LAMTOR4, GNG11, GSTP1

Column: 13238_2020_762_MOESM2_ESM.xls-Supplementary_Table_13C-Unnamed_1
Caption: Supplementary material 2 (XLS 3266 kb)
Genes (915): MAPK8IP3, PPDPF, EEF1E1, ALDOA, STK17A, RSRC2, CCL5, SNX1, GNLY, CDC42SE2, ZNF644, THAP2, GLOD4, KRR1, GORASP2, ZFC3H1, PRSS23, PSAP, NEU1, RLF, IL2RB, COPS2, PAK2, WSB1, MED15, JUN, ZBTB1, CD74, KLF9, HSD17B12, H1-3, TSEN54, CSK, PRRC2C, DTX2, RAB7A, TSPYL2, SRPK2, RASGEF1B, HMOX2, EIF4E, CCNDBP1, COQ7, TNFAIP8, GAPDH, TLE4, SF3A2, PHLDA1, ANXA6, PRF1, ARHGAP1, ARL4A, IMP3, TMEM243, CDKN1A, RGS14, H2AZ2, TSC22D2, BACH2, HIF1A, CCDC85B, BIRC5, GPSM3, DNAJC27, IER5, LEMD3, DRC8, DUSP10, JMJD6, FKBP1A, RHOH, SLC25A33, ELOVL5, MIF, HNRNPDL, THOC3, CSTB, HAPSTR1, PHF14, CHMP1B, RNF44, VIM, GRPEL1, MCL1, LDLR, IL6ST, TVP23B, CYP4V2, UTP23, CLDND1, MRPS14, ZNF302, COMMD3, PIK3R5, MED21, PLEK, ADPRM, IDS, CSKMT, CDKN1B, TAGAP, EIF1AX, SPAG9, OXSR1, ARPC5, RSU1, H3C1, ATF4, BCL10, WAS, PCED1B, UBE2I, CD3E, NDUFC1, HSPA5, HSPB1, TENT5A, SELENOT, TMSB4X, CALM2, SLAMF6, USP12, ARIH1, BIN1, GPR15, MAT2B, CALHM2, RGCC, CYB5R3, TRA2A, MIDN, IDI1, TOMM20, P4HB, C12orf57, RGS16, LITAF, ZC3H12A, FXYD5, SLC3A2, PXN, SREK1, MYOM2, SF3B5, SLC7A5, LPAR6, DDX24, PRDX1, AKAP17A, SFPQ, SDHD, SH3BGRL3, OSER1, DCAF7, CRY1, DPF2, PF4, NDUFS2, TNFAIP3, SNRPN, TIPE2, DIDO1, SF3B1, EHD4, FYN, CD247, MBNL1, LRRC59, SLC38A2, NFKBIB, NFKBIE, LYPD3, DAZAP2, NANS, NFKBIZ, TES, BTG3, MT2A, SAT1, EVI2B, RSRP1, PIM1, MYL12B, STARD10, IFIT2, CD101, MYC, PPM1D, MON2, SDHC, TRAPPC1, ACTL6A, DYNLT1, CFL2, CCL4, FOS, PLAAT2, BAG6, SLC25A5, KDM6B, EIF1B, MRPS18C, GIMAP4, CITED4, SUN2, HNRNPAB, PRDX3, NSD3, GADD45G, H1-5, TSC22D3, ABT1, GIMAP2, CLK1, GALT, TNRC6B, NKTR, KLF6, OPTN, RBKS, DNAAF2, TUBA1A, GLRX, MT1X, UBE2V1, SNAI3, S100A10, DSTN, RBBP4, FAM53C, SRP9, NFAT5, FNBP4, OGDH, MT1G, PMAIP1, SPRYD3, RIN3, NAAA, PRR7, MAD1L1, SAMHD1, TAF4B, BRD2, SUMO2, SNX20, PPP1R2C, TRIM39, RSBN1, SBDS, THAP11, HAUS3, CXCR3, FRG1, TAF10, DNAJA1, KDM2A, RNF139, ZYX, PNN, NDUFB11, TBC1D10C, WARS2, ATP5F1A, SERINC1, SMG6, ZFP36, CYTIP, RIOK1, CNBP, CAVIN2, H3-3B, ODC1, ITGA4, CAP1, UBE2S, CD164, ITGB1, CSNK2B, DHX36, B3GNT2, CCDC59, SPG7, AQP3, ZFP36L2, DDIT3, NENF, HLA-DPA1, H2AC20, RGS1, PRDM1, ARL6IP5, CLEC2D, ARID4B, NAA60, ICE1, EWSR1, BCAS2, SUCO, SDR42E2, FLOT2, UBE3A, CD69, ATF3, ABI3, EIF5, VSIR, VAMP8, RNF5, RAB11FIP1, OLFM2, H4C3, EIF4A1, TOPORS, MED19, PNRC1, NR4A3, JAKMIP1, GADD45B, CCDC184, MYCBP, SELENOK, RHOB, LDLRAP1, KRT10, SCP2, SIT1, ID1, HLA-DRB5, CLU, NONO, TSPAN2, NRGN, GLA, HSPH1, SAMD3, HMGCS1, KHDRBS1, SERTAD1, HNRNPK, MEAF6, TENT5C, EEF1G, GIMAP6, YME1L1, MED4, WHAMM, IRF2BPL, ADH5, REEP5, SOCS1, HLA-C, HLA-DQA2, BCLAF1, PCBP1, HSPA1A, IQCN, NUP153, MAGED2, ARL5B, SCML1, PRPF38B, ALKBH7, CLCF1, WBP2, MRPL34, H1-4, CD5, CST7, SRSF2, HMGB3, CSRNP1, RALGAPA1, ZNF146, PPP1R18, P2RY8, ARPC2, SYPL1, H3-3A, MYH9, CALR, S1PR5, KXD1, PLAAT4, LSP1, NAP1L4, PTP4A2, FGFBP2, RHOG, YWHAB, SIAH2, BICDL1, FOSB, MAFF, BTG1, TAGLN2, GZMK, HEXIM1, BET1L, PTP4A1, CCR4, TIPARP, CD2BP2, CCR2, RTL8A, FAAP20, TRIM32, FDFT1, MRFAP1L1, HBA1, APMAP, MYADM, SNRNP40, GZMB, PTGER4, TC2N, IRF2BP2, LAPTM4A, GRAP2, ASF1A, CYBA, LCK, EZR, H1-2, POLR1F, RCAN3, PBXIP1, TNFRSF1A, RELB, WIPF1, HMGN4, ITGB2, POLR2L, GATD3, ZBTB11, EEPD1, IRS2, SAMSN1, LYZ, REL, APBB1IP, BTG2, FLNA, SRSF8, HBB, PHF20L1, RAB33B, TNFSF8, HCLS1, RAP1B, HNRNPF, CTSC, PWP2, KIF9, RBM39, ALG13, HNRNPU, HLA-DQB1, LEF1, IER3, MRPS18B, THRAP3, CFAP20, SMARCC2, NPIPB5, TMEM204, IRF2, HIGD1A, MAN2A1, ZBTB38, CLTA, SRSF10, DENND2D, NPTN, SELPLG, IL10RA, C6orf47, NCOA4, FYB1, CAPZB, NSMCE3, CCR7, BRK1, TAF11, RBX1, CMPK1, PHLDB3, KLF2, MSN, PARP4, NFKB2, ARRB2, YPEL3, LCP2, TRIR, BCL2L1, JMJD1C, CRIP2, NOP58, CD2, IRF1, PRDX2, POLR2K, TMBIM6, MKI67, TBC1D10A, HSP90AA1, LEPROTL1, NR1D1, MSC, RCSD1, CHD2, TMEM107, ABO, RASSF5, EFHD2, TNF, KLRG1, TKTL1, SKIL, EML4, TSPAN14, IER2, PCID2, PYM1, TGIF1, PSMD10, PSTPIP2, ATXN2L, MYCBP2, GHITM, TRMT112, IFI6, CD99, DOK2, DDX28, BTN3A2, RETREG1, GPR65, NOCT, NFKBIA, DNAJB1, MPC2, SRSF7, GIMAP7, UBN1, PTGES3, SECISBP2, UBB, BTAF1, SON, TNFRSF1B, TNIP1, CD6, CWC25, DNAJB9, CD3G, ATAD2, COXFA4, HNRNPA0, PSMD4, CYBC1, PCF11, PLK2, S100A4, CCNT1, LSM6, CRIP1, EEF1A1, AIF1, BLCAP, ANXA1, ACTN4, LENG8, F2R, CPSF7, SPOCK2, COTL1, CXCR4, RAC2, DCK, EGR1, KLF4, TUBB2A, SPRTN, AMD1, MAP3K7CL, EPC1, SYNGR2, SF3B4, TRADD, PPBP, YPEL5, RALGDS, EOMES, SNU13, KDM6A, STOM, UBC, NR4A1, TUBB4B, GZMA, ICAM3, ARL4C, EBPL, RAN, GIMAP5, FNBP1, CCDC71, CHD3, RADX, UNC50, UTS2, PDE4B, PGGHG, SELENOM, DHRS1, CDK17, SASH3, VPS25, NHERF1, CHST12, SLC25A36, EIF1, LETM2, ZBTB10, SRI, STRAP, PSMA5, BIN2, NAMPT, KDM5D, NXT1, GATA3, ITPRIP, CCNL1, ZNF10, TGFB1, RBM25, SF3B2, POLR2B, CHD1, METTL18, MYL12A, GADD45A, CCT4, TXNIP, GRK6, BUB3, RAB5A, MYLIP, GIMAP1, NUDT4, TAMALIN, WASHC1, RAB11B, OAZ1, MAX, CNOT4, TSC22D4, PTGER2, ATF6B, DDX3X, LTA, TRA2B, ING3, DDX21, ERH, CMC1, TRAT1, HIPK1, EMP3, ESYT1, CDC25B, PKN2, ZNF331, HLA-G, DBF4, CCL4L2, TSPYL4, COX7C, HERC5, ZNF683, PLK3, MYO1G, MAT2A, EIF5A, ZNF22, TYMS, GNAS, CDC37, TOMM7, MYO15B, TRIM22, LY9, ZFAND5, BIRC2, KLF10, PER1, DPH3, EIF1AY, TIGIT, ARHGEF3, SDCBP, SPSB3, CCNH, H2AX, NR4A2, CRYZ, TMCO1, G3BP2, PTPRC, C14orf119, MFSD11, SERP1, SMDT1, RNF145, FUS, SUPT4H1, NDUFAB1, LYAR, ERN1, DUSP2, KANSL2, HOOK2, DUSP6, KLHL18, MAP4K1, PPP1R15A, SSR1, HBA2, LTB, IL1B, PRKAR1A, OSM, MAPRE2, HLA-DQA1, C12orf75, MYO1F, RAB27A, AFF4, PDHB, CYCS, HDIP1, JUNB, RNF213, SHISA5, NCSTN, SCAMP2, VDAC3, SOCS3, ARL14EP, PASK, NAP1L1, TSPYL1, PRR14, SH2D3C, NAF1, SLC2A3, SH2D2A, RGS2, RRP12, BHLHE40, H2AC19, PAGR1, RAD51C, FAM177A1, CASP1, SPN, MYD88, IFNG, TMEM179B, HLA-DPB1, RESF1, AREG, TRAF3IP3, SMCHD1, IL23A, FBLN5, ATP5F1B, CBLL1, ARHGDIB, PEX11B, CD8A, DUSP1, S100A8, CX3CR1, PGAM1, MT1E, BCL2, ZFP36L1, SGK1, CYTH1, MYL6, IL16, MRPS23, VIPR2, MDM4, NUP62, NPIPB4, RELA, CAPZA1, FKBP5, HMGB1, EPS8, DNAI7, HLA-A, ETV3, UCP2, SUB1, ZNF706, ZFP57, EEF2, LIMD2, PNPLA8, NCOR2, HSP90AB1, EIF4A3, CDK11A, TP53BP1, TM9SF2, ANP32E, PRMT9, RAB5B, SYT5, PLAA, CCDC97, EVL, UQCRH, KPNA2, RNMT, CXCR6, ISCA2, PPP1R15B, EID3, SRSF6, PLP2, EEF1B2, CYP51A1, IFIT3, STX16, TRAF4, ABLIM1, SRRM2, MRM3, ZMAT2, MRPS6, STAT3, MED30, CLIC1, UBXN4, SPCS2, LPXN, ANXA2, IL7R, RBM8A, PAXX, MAL, PSMB9, PCMTD2, SEPTIN9, SF3A1, EID1, CCND3, PELI1, IFRD1, PRMT2, ATP6V0E1, CXCL8, ANXA11, EIF4A2, TCEAL8, JUND, S100A9, NKG7, HNRNPH1, TP53INP2, WDR1, SMARCA5, S1PR1, MRPL16, AKAP9, LPAR5, CD58, SH3YL1, IL32, CENPC, FCMR, THUMPD1, CD83, NUCB2, MAP1S, SMIM12, GZMH, AHNAK, TRMT10C, TWF1, SRRM1, HSPA8, AP3M2, MXD1, MZT2A, TOP1, LMNA, SRSF11, DEFA3, NUP58, AHR, PKM, APOBEC3G, STK17B, TM2D3, S100A11, HLA-DRB1, HEBP2

Column: 13238_2020_762_MOESM2_ESM.xls-Supplementary_Table_13D-Unnamed_1
Caption: Supplementary material 2 (XLS 3266 kb)
Genes (684): PTGDR, TMX4, FLNB, CCT8, RGS10, CPNE2, ESYT1, PRDX5, S1PR4, CMTM8, CISH, HSPA8, ENO1, HOXB2, TYROBP, MFNG, MAPKAPK3, CX3CR1, CAPZA1, R3HDM4, GZMA, MCUB, HCLS1, IMP3, YPEL2, EMD, RAB27A, ZNF22, EIF1, BCAS4, XCL1, SRSF5, SELL, IFNGR2, NOSIP, TSTD1, NSMCE1, ARL6IP5, TMEM147, FYB1, ATP6V0E2, CALR, TMEM14B, SH3BGRL3, TFAM, CRELD1, SNRPC, SLC25A6, IL32, FHIT, ATP5PD, MACF1, PSIP1, PPP1R11, SSBP2, UBXN1, SPON2, POLR1D, PRMT2, RASSF1, GPC2, CXCL8, TOMM22, PSMD3, NBEAL2, RETREG1, CITED4, TLE5, UXS1, BEX2, SEPTIN6, CCT2, MARCKSL1, COMTD1, RNF213, SRGN, MYOM2, TBXA2R, SAMD3, KLF6, LAIR2, COX7C, UQCRH, S100A8, PCBP2, CD248, PCSK5, AK5, ILF3, CHST12, TESC, FUS, SCCPDH, MMP28, HLA-DRB5, NSA2, YBX1, CST7, APBB1, HDIP1, KIF9, PGK1, EFHD2, ATP8A2, MYO1G, HSPE1, ADAM8, TMEM123, BHLHE40, GLIPR1, REG4, PTOV1, MAF, HLA-A, DNAJC30, LDLRAP1, CCL5, CRTAM, NICOL1, CCL4L2, EPHX2, EEF2, ALOX5AP, IFNG, ANXA4, LGALS3BP, RNF216, CD79A, MRPL24, ACTN4, CCR7, COTL1, CAPN2, LSM4, CYFIP2, LGALS1, MIF, RHOC, CDKN2A, CCT7, TKT, PRDX6, SAT1, TRAF3IP3, ADRB2, GNAS, FCGR3A, BACH2, MFGE8, TYMP, TUBA1C, ST13, BANF1, PHGDH, CD27, HNRNPM, CARS1, PPP2R2B, ANXA5, AP1M1, WHAMM, HNRNPLL, ALKBH7, PSMB1, ZNF302, EEFSEC, TXK, SCML1, ACAP1, EIF3G, RASSF5, PRPF8, B2M, NOP53, STOM, HNRNPA0, FAM162A, GPSM3, CD48, CCT3, SH2D3A, PNN, PIM2, DHPS, PECAM1, AHSA1, CDK4, UQCRFS1, GZMH, ATP5F1B, POLR2E, ST3GAL1, DDIT3, PKM, EPHA1, FBL, UQCRB, RSBN1, ATP1A1, PRDM1, DEMA1, SCP2, S100A10, RIC3, PABPC1, PHYKPL, CRLF3, PLEKHB1, PSMA1, KLRF1, ADPRM, HDAC1, ISCU, UBQLN2, LTB, RALA, SSBP1, PTP4A2, CD55, RSAD1, PPP2R5C, ANAPC16, MT2A, NPM1, CD160, CCDC59, SNRPD2, CTSW, ZNF683, SRSF1, CENPV, JPT1, EIF5A, CCL3, KLRC1, PFDN5, TXN2, RBM3, ABLIM1, CD69, PRSS23, C19orf53, SYNE2, LYRM4, RBMX, TTC38, ACTG1, MPST, PHLDA1, MYBL1, SLC35E2B, PDE3B, GZMB, HLA-DRA, LYZ, PEBP1, ARMH1, PSMC5, ERN1, PES1, OXNAD1, TNF, VCL, XRCC6, IL6ST, SELENOH, ZNF706, TGFBR2, NAA16, FAM3A, MRPS18B, ZNF24, PLPP1, C12orf57, IFI16, FOXP1, LCK, CTSC, DENND2D, N4BP3, CALM3, ZEB2, KLRC3, C1orf21, MXRA8, MATK, HLA-E, ANP32B, GYPC, TTN, PCED1B, SMIM20, LAT, SPINK2, PTMS, CFL1, CRIP1, CFAP97D2, EEF1B2, TCIRG1, LRRN3, GSTM1, LYAR, MGAT4A, IL16, PRRC2C, EIF3D, RHOH, GTF2F1, SMDT1, NSMCE3, EIF4B, PSMG4, CCL4, TIGIT, PDK1, EIF2S2, PNRC1, RUNX2, GLUL, GSTM4, TGS1, ZNF331, PTGER2, DUSP2, CD58, TRABD2A, VPS51, MLLT3, PRF1, POLR2C, TCF7, CORO1A, S100A6, LAPTM5, STAT1, ANXA1, RALGPS2, ANTKMT, SH2D1A, HOPX, HLA-DPA1, AIP, DNAJB1, CLEC2B, PDLIM1, LIMD2, WIPF1, PCNX1, EIF3L, ENSA, CLEC11A, SPINT2, TAF15, CDC42EP3, RCAN3, DXO, NOG, NKG7, BLOC1S4, ORMDL3, EXOSC5, PSMA7, DNAJC1, TMED3, CFLAR, CNN2, GAPDH, MRPS25, BZW2, NOP58, LAMP1, HSPD1, RAB11FIP1, DBI, BATF, YWHAH, TSPYL4, LEF1, GRAMD1A, DTHD1, ADGRG1, TGFBR3, TTC24, RASGRP2, CARMIL1, ITGA6, SEC61G, SOD1, NDUFAF8, TOMM20, SPOCK2, SARAF, TPT1, PROK2, SDHA, QTRT1, RGS1, CD8A, ZNF830, H4C3, EOMES, ACTN1, IDH3B, CD99, UFC1, ADTRP, ISG20, MBNL1, MYL12B, RSL24D1, AHNAK, CAMK4, TRAP1, SMARCD3, CST3, CD7, TMCO1, ITM2C, EIF3K, CD8B2, SMIM26, CLIC1, NDFIP1, EDF1, SH3YL1, RSL1D1, HAX1, JAK3, ANXA2, RPN2, KLRB1, EIF3H, MVP, HLA-DQA2, PRKAR1B, HLA-DQB1, TRAF3IP2, FBLN2, TMIGD2, RNASET2, HLA-DRB1, ZNF880, SERINC5, MAML2, MPHOSPH8, GYG1, ZBTB38, TSPAN3, S100A12, HSP90AB1, GLIS3, AIF1, TWF2, APRT, YWHAQ, PTPN6, SERBP1, RAB24, BEX4, EPS15, EEF1G, COX4I1, FCMR, MAP3K8, PHF14, HLA-F, PCSK1N, NUAK2, TSPAN32, ZFP36, PLEK, GSTM3, SMAD5, IMPDH2, ITGB1, BIN1, NT5E, H3-3B, NAT9, MYC, CMC1, SIRAL2, RACK1, HDAC7, TXN, ZNF622, TNFRSF1B, ANXA11, MRPS7, ING5, SLC25A3, CLIC3, NHP2, ILF2, TSPYL1, TBX21, FASTKD4, FCRL3, PYHIN1, ECRG4, DGKA, TBCC, TECR, MAL, KAT8, CORO1B, BTG1, CAST, PLAAT3, MAP1LC3B, BTF3, HNRNPA1, USP28, LTA4H, SNX9, MAGED2, IGBP1, VSIR, SATB1, CNBP, LGALS3, NSF, NUCB2, PPIA, AATF, PATL2, FLNA, IFRD2, ATP2B4, DYNLL1, TAGLN2, CDKN1A, EIF3E, LDHB, ITM2A, NELL2, WDR46, S1PR5, CD3E, THEM4, SLC7A8, ARPC5L, ATRAID, TOMM7, RORA, GNLY, ITK, LAG3, CAPZB, FLT3LG, ABO, SURF1, CAPG, STAT5A, INF2, LAGE3, PTPRC, EIF3I, ADD3, FBP1, MYLIP, C1QBP, OXA1L, CYTIP, GZMK, EIF4H, AEBP1, FGFBP2, S100B, GCC2, LMNA, BNIP3, GIMAP7, ZNF677, FOSB, CXCR4, MT1E, CLNS1A, NOL7, HNRNPH3, S100A11, SSR2, CKLF, SUSD3, HLA-DQA1, C12orf75, UBE2D2, MYO1F, BIN2, KLRD1, DAP3, SCD5, GSTM2, EIF4EBP3, NIBAN1, RIPOR2, HSPB1, CD74, EEF1A1, EIF2S3, CCNI, MEST, EMP3, PADI4, SYNE1, ALDH16A1, NDUFS5, DOK2, CHCHD10, ARHGDIB, NAAA, SUB1, FARS2, TRIM4, TMED9, APBA2, TMEM14C, PMAIP1, MMEL1, S100A4, RAD23A, UXT, NBDY, DNAJA1, GATA3, PSTPIP2, EIF2A, PRMT1, PTPRK, PPA1, NUDCD3, SAE1, TBC1D1, PCBP1, SLAMF7, CD8B, KLRG1, LEPROTL1, ATP5F1A, EIF3F, PIM1, SH2B1, NACA, DDX17, HLA-DPB1, TSC22D3, EIF2D, SIRPG, APEX1, ROBO1, PTPRE, TCEA3, GNAI1, IFT70A, MRPL11, BEX3, ERGIC3, RASA3, HINT1, PLAAT2, UBA52, RING1, CD2, ITGAL, FGR, SNRPN, SLC25A39, GAB3, LTA, PNISR, OASL, IL1B, PIK3IP1, TUBA1A, LBH, FCRL6, SEC61B, EIF4A2, BCL2, MZT2B, CCND3, DARS1, SSRP1

Column: 13238_2020_762_MOESM2_ESM.xls-Supplementary_Table_14A-Unnamed_1
Caption: Supplementary material 2 (XLS 3266 kb)
Genes (896): ATP5F1D, RAP1A, ANKRD13D, EIF3K, TCN2, NUCLEOLIN, AP2S1, CD180, SRA1, ACTR3, MYADM, GNPTG, CYBB, STK4, NBPF10, LNPEP, CD46, GADD45B, GSDMD, ME2, NXF1, HDAC2, FN1, PPP1CC, APRT, SNX3, ZNF638, APOBEC3A, CEP350, TAGLN, SUMO1, ITM2B, TUFM, CCL4, RAP1B, HACD4, TBCB, MIIP, NDUFA7, CIMAP1B, NUCB1, TIMP1, NLRP3, GPSM3, STAG2, PPP3R1, LGALS9, ADISSP, ZNF770, C16orf54, OSTF1, ATP5MJ, MTLN, PTPRC, PAK2, CD48, RNF146, RAB1A, LGALS2, TERF2IP, ITGA4, PSME2, KLF4, HSP90B1, PKM, SGK1, NME2, DDX6, RNASEH2C, TNFAIP8, YBX1, TMEM165, RAB18, SS18L2, NDUFS8, HMGN2, HCFC1R1, DUSP2, MGST1, CPVL, POLR2A, SERINC2, CLEC7A, SKAP2, HSDL2, ID2, SIVA1, AKIRIN2, EIF4A2, CD68, PFKFB3, N4BP2L2, BIRC6, DYSF, C9orf72, GRN, RBM39, ZRANB2, LMNA, GPR65, CD74, AP3S1, FOS, TMED10, GAPDH, MED31, B2M, DNPH1, SLC40A1, FNTA, STX7, AMPD2, RNF187, CIAO2A, TNFAIP3, S100A6, RHOC, UFL1, FAM110A, ARF6, HLA-C, SPCS3, MT1M, WARS1, DUSP6, NR1H2, HSPA6, RIN1, UBXN1, MRPL54, RASGRP2, RHEB, CCDC12, SCAND1, GPBP1, NAA10, FGR, CX3CR1, HLA-E, GBP1, PNPLA8, NBEAL1, ZNHIT1, PRELID1, G6PD, GLIPR1, ACTR2, LAIR2, SNX10, ADRB2, UBALD2, MT1X, SLC67A1, EIF2S3, SERINC1, PRKCD, VASH1, LARS1, CDKN1A, MYL12A, RAP2B, ABCE1, SMCHD1, TAF7, NFKBIA, TBXAS1, CRISPLD2, TAX1BP1, COX6A1, IL13RA1, ZNF644, KCNN4, R3HDM2, GPAT3, FGL2, RTN3, KTN1, NFKBIZ, COMT, RNASE6, JAK2, TMEM35B, RCBTB2, VAMP5, IER3, COPB1, ISG15, CD83, SEC61G, BICD2, CSDE1, PAXX, ACAP2, PSME1, LRRK2, UCP2, SCAF11, OSTC, TMEM71, MGST2, HMGA1, MYO1G, IRF7, NRBF2, GRINA, PIM3, PSMC6, MYO1F, SPCS1, OLA1, TSC22D3, C19orf53, CEBPZOS, TASL, GABARAPL2, CRTC2, SELPLG, CAPN15, ALDH1A1, SNAP23, RNPEPL1, FAM174C, RAD23B, SIGLEC14, ADM, LSM14A, AURKAIP1, LAMTOR1, PTP4A2, TTC14, HMGB1, ARL4A, C1D, GRK2, SAMD9, UPP1, WDFY2, PLCB1, UBE2E3, LYST, SBNO2, ABRACL, DDT, CYSLTR1, HLA-DQB1, SOD1, CELF2, HBA1, BTG1, CLEC4E, ITPK1, XPO1, LY96, PDE4B, RIN3, MX1, SOCS3, TRAPPC8, PHC2, SHOC2, PCBP1, CCPG1, OCIAD1, SLC43A2, SNRNP200, CCL3L1, UQCRC1, SRRM1, RESF1, WAS, MED30, PPIP5K2, SERPING1, OASL, PTRHD1, ARAP1, FTH1, PGLS, CHMP5, MIS18BP1, HSD17B11, H2BC12, CXCL3, HLA-DRB5, HBA2, TOM1, PPP4R3A, DHX36, PCBP2, DUSP23, CDC42, ASH1L, TMEM167A, SPTSSA, IQSEC2, RBL2, DNAJA2, EDEM3, RAB24, CAPZA2, LCP1, C12orf57, BCL2A1, ASGR1, MMP17, FLII, VMA21, OLFM1, DNAAF1, USP10, COX4I1, MARCHF1, MSL3, HMGN1, TMEM219, HLA-G, PPP1R15A, PEPD, CXCL8, DDX17, TRAM1, PPDPF, CPNE3, PRMT2IP, CHD9, ZC3H12A, RNASEK, SEC63, MAN2A2, MYL6, BZW1, SPSB3, YBX3, FTL, MDH2, VMP1, UBA1, TMEM154, LUC7L3, TAPBP, KHDRBS1, LY6E, CCDC85B, ZNF687, CANX, UBXN11, MVP, DEMA1, EMB, TAGLN2, NFKBID, TMCO1, LSM6, ERH, TOMM20, SIDT2, PNRC1, FOSB, SRSF9, PAIP2, SELENOW, HDAC9, SYNCRIP, PLAA, TRIP11, ANAPC11, RNPC3, HYCC1, VPS13C, RHOG, ARPC1B, RBCK1, IFITM3, VSIR, UBL3, GUK1, IFITM1, SDHB, UBE2L6, TUBA1A, SMIM14, CYB5R3, NCF4, ZEB2, G3BP1, ARL6IP5, IFI16, HBB, RSL24D1, NBPF14, COPE, MAP2K2, COX5B, HHEX, CALM3, NPM1, SNRPE, GMFG, PDCD5, ATP6V1A, LRP1, DNAJC4, PPP6C, JOSD2, TMX1, CDV3, ATP5MC2, PSMA4, ARL5A, ATRX, RBM8A, YIPF4, ITPRIP, UVRAG, IFNGR1, MEPCE, FCN1, ELF1, HNRNPC, RTN4, RBKS, NAMPT, MARCKS, CCNL1, RNPEP, IL1B, ATP6V0E1, SRSF2, PNPLA2, ZNF524, SERPINA1, LSM7, LILRB2, RNMT, BTF3L4, ECHDC1, NKTR, PSMD8, GOLPH3, PLEKHO2, P2RY13, MAT2A, PSMB8, BNIP3L, LRPAP1, RNF166, EGR1, FCGR3B, ADD3, LAP3, NINJ1, STAT6, THBS1, NUDT14, HLA-DQB2, ICAM1, TNFAIP6, AFF4, S100A10, HSP90AA1, ZBTB10, ADRM1, ARRB2, EIF2S1, CLCF1, CRIP1, MFSD1, ARL2BP, AGPAT2, TXNL1, IFI30, MORF4L1, NIPSNAP3A, ZNF217, MNDA, EVI2A, EEF1G, CASP4, KCNAB2, CIAO2B, TMF1, TWF2, PCF11, PSMB6, ARID1B, TTC3, HLA-DRA, LENG8, JUNB, TLR7, PQBP1, DRAP1, ADAM15, WSB1, MAP3K2, SFPQ, METTL9, TIMM17B, TRABD, PLP2, ZNF207, BCLAF1, NIPBL, DAPP1, CUL5, GTF2A2, HIGD2A, LAPTM4A, CD164, PBRM1, CSTB, HNRNPR, ECE1, TMEM230, SKP1, TNFRSF14, PILRA, LYN, UBE2J1, SET, ATP5PD, WBP2, HNRNPA3, SERF2, IER2, LILRB1, CTSH, PMAIP1, POLR2L, CALM2, GSTK1, CTSD, SCP2, MMADHC, CAPZA1, PDCD10, AKAP10, PLAAT3, FPR1, KCTD12, SNX6, PAPOLA, RBBP4, TMEM9B, MOSPD2, MOB1A, KLF6, REEP4, JMJD1C, GDI2, LSM8, CNOT6L, TPT1, GLUD1, CAPNS1, MT2A, HSPD1, SEPTIN7, RAB20, MAT2B, TMEM14C, AP3B1, HVCN1, UTS2, COMMD8, DAZAP2, TLR1, SDCBP, ARHGAP9, TMEM243, CD53, BCL3, PDIA6, GPN3, NELFE, SETX, SRP9, PLXDC2, EIF3E, ANKRD44, DICER1, NAPRT, PNPLA6, SCNM1, TUBA4A, AQP9, FLNA, SULT1A2, TM9SF2, EIF4E, WASHC1, SLC11A1, DPYD, MT1G, PLAAT4, PSMA7, A1BG, EI24, LITAF, KRT10, SENP6, KRCC1, TMEM59, DPP7, BAG6, IL1R2, GGACT, MEAF6, NFKB2, AUP1, TAP1, KPNA4, YWHAH, SSR1, SLC2A3, ANAPC13, ALDOA, VPS35, RGS10, GCA, MAP3K8, SARAF, PLXNB2, OAS1, TSPO, EIF1B, TMEM50A, VDAC1, GSPT1, MRPL41, CAPN1, RHOT1, COX8A, CENPX, YY1, HNRNPD, TMEM170A, ITSN2, WASHC4, DCPH1, IL6ST, IRF1, GPX4, CARD19, ATP6V1B2, CD86, YWHAZ, SMARCA5, ITGB2, SPEN, FAM107B, PTBP3, MRPL21, UFM1, ARHGAP15, LGALS3, HLA-F, ATF5, NAAA, TCIRG1, LILRA5, SUMO2, ATP6AP2, IL7R, ARPC5, PHF3, TXNIP, AASDHPPT, SCYL2, CHPT1, COX7A2L, ZFP36, LAMTOR4, UBE3A, G0S2, AHR, KMT5B, TNRC6B, OSM, NBPF19, NDUFB9, LDHB, SH3BGRL, RAB29, EFR3A, MRPS24, STX10, EIF4B, ESD, CYCS, SLC46A2, AMD1, PPP1R2, MRPL36, C11orf98, UTY, PROK2, CTSS, CD302, ADAMTS2, LYZ, CCL3, SMDT1, RNH1, H2AJ, PER1, PLEC, TRAPPC5, LAMTOR3, BBLN, PSMC1, EMD, FCER2, OTUB1, RIMOC1, CLIC1, FLOT1, CAT, FKBP1A, LYPLA1, SYPL1, SMIM10L1, ZNF581, EIF3M, ISG20, APPL1, IBTK, AP1S2, DDIT4, XRCC5, CCL4L2, GBP2, STAT1, HLA-DQA2, DDX3Y, ATM, CXCL2, RNF125, GAPT, CDC37, CERT1, PSMB10, TNKS2, TMOD3, RETN, HLA-A, XRN2, IMPDH1, HK3, FURIN, RAB32, THOC2, RSL1D1, EVI2B, IL10RA, SIGIRR, RSRP1, MBNL1, SNRPB, MACROH2A1, PSMB9, HNRNPA2B1, AFTPH, DDIT3, CDK5RAP3, HCK, PLEKHO1, TNF, PLAUR, CMPK1, CCNI, KDELR2, CBR1, MYDGF, ACCS, VAPA, PTCH2, HSP90AB1, ANPEP, CD36, NIBAN2, MEF2C, MAN2B1, PECAM1, SOD2, SHISA5, MEGF9, CSNK2B, CBL, NDUFAF3, ID1, KXD1, SRSF11, ASAH1, ARRDC1, PLCB2, SH3BP1, ZNF296, PKN1, SNRPB2, ITGB1, SIRPB1, MS4A6A, ATP6V1G1, PTGER4, TMEM160, SNRPD2, TLE4, SELENOH, AGTRAP, MICAL1, LGALS1, CFP, TMEM123, DNAJB14, CDKN2D, SCPEP1, RABAC1, LILRA2, UBLCP1, LTN1, SHKBP1, CMTM6, PHF20L1, ARMC10, SAT2, RGS18, EIF3A, IFITM2, ARF4, UFD1, GNAI2, SHTN1, PCMTD1, MRPL14, TMEM176A, USO1, F13A1, RNF213, AP1B1, GAA, POLR2E, C19orf38, MGAT1, PYCARD, HNRNPU, PRDX3, DYNLL1, SRGN, AGGF1, SLC75A1, MT1E, SELENOF, FXYD5, ADAM10, CLEC12A, HBEGF, HNRNPH1, NR4A1, CHMP1B, PEX39, SMNDC1, PTGES3, MXD1, YBEY, PHLDA2, EIF1AX, RBM3, CD300E, HNRNPF, DMXL2, CNIH1, RANBP1, THEMIS2, PIP4P2, ATF3, MDM4, CPED1, ALKBH7, NAP1L1, ACER3, CITED2, OSBPL8, MKNK2, BIN2, ANXA5, MT1F, COMMD4, NCBP2AS2, CLEC4A, CD14, DNAJC15, CYBA, RHBDF2, EIF4H, PRPF38B
